Gene lists read by software from the paper's tables and supplementary files (Rummagene). Names were converted to human gene symbols, whatever the organism studied; row order is not kept.

Genes (34): HHEX, PIN1, ZNF428, ATF1, ZNF672, REXO4, CXXC1, ZFPM1, JAZF1, NCOA1, ZNF358, BAZ2B, NFE2L2, ZNF385A, ZNF143, FOXN2, SP3, HBP1, DR1, ZNF217, TBPL1, NFIL3, ZNF76, MXD1, AKAP8L, ZNF827, ZNF581, DMTF1, SNAPC2, HIF1A, IRF3, LCOR, BATF, E2F3
Column: ALZ-20-6709-s003.xlsx-ADNI-Supplemental_Table_7_Master_Regulator_Analysis_MRA_of_the_ADNI_blood_dataset_using_DEGs_unadjusted_pvalue_0_05

Genes (92): ZNF581, GATAD2A, SP3, BATF, ZZZ3, FOXN2, ZNF385A, GMEB1, DNMT1, TBPL1, GATA1, HLX, ELF4, CXXC1, LYL1, ZNF213, ZNF91, ZNF408, SNAPC4, THAP1, NFIL3, LCOR, GPBP1, DMTF1, ZNF692, STAT5B, ZNF76, ZNF358, NCOA1, JAZF1, ZNF653, MXD1, CLOCK, NFE2L2, ZNF195, JUNB, ZBTB48, VEZF1, GFI1B, ZNF672, THYN1, CENPB, E2F3, ZBED1, ZBTB17, NFE2, SPI1, ATF1, ZBED5, ZEB2, HBP1, MTF1, AKNA, UBP1, PIN1, BAZ2B, STAT4, TFEB, ZNF428, ZNF467, DR1, NR1H2, ELF1, GTF3A, MBD6, ZNF827, E4F1, PBX2, ETS1, IRF3, ARID3A, RXRA, ZNF143, ZFPM1, SNAPC2, HIF1A, STAT5A, REXO4, NFIB, ZNF652, ARID3B, ZNF217, NFIX, STAT3, ZNF277, SETDB2, ZNF512, ZNF787, HHEX, PRDM4, ZNF22, AKAP8L
Column: ALZ-20-6709-s003.xlsx-GSE63063-Supplemental_Table_7_Master_Regulator_Analysis_MRA_of_the_GSE63063_blood_dataset_using_DEGs_unadjusted_pvalue_0_05

Genes (41): ZNF653, ZNF22, AKAP8L, ELF4, ZNF358, ZNF787, MTF1, MBD6, SOX4, NFIX, ZNF213, ZNF672, ZNF467, STAT5A, SP3, ZNF428, ZZZ3, ZNF195, DR1, ZFPM1, SNAPC2, BATF, ARID3A, HLX, NFIB, GFI1B, IRF3, ZNF76, ARID3B, TBPL1, ZNF408, LYL1, GATA1, GATAD2A, RXRA, ZBTB17, NFE2, ZNF692, ZBTB48, TFEB, FOXO4
Column: ALZ-20-6709-s003.xlsx-GSE97760-Supplemental_Table_7_Master_Regulator_Analysis_MRA_of_the_GSE97760_blood_dataset_using_DEGs_unadjusted_pvalue_0_05

Genes (9): GFI1B, ZFPM1, ZNF213, GATA1, SNAPC2, DR1, ZNF653, ZNF358, ZNF787
Column: ALZ-20-6709-s010.xlsx-Sheet1-Unnamed_10

Paper: PMC11485394
